Paper: PMC6817621
Source: Rummagene, which extracts columns of genes from supplementary tables. Genes are given as human symbols even where the study used another organism, and not in the table's order.

Column: fpsyg-10-02358.nxml--Item
Caption: Mental Disorders Fourth Version (DSM-IV; American Psychiatric Association, 2000). The first two columns in **Table 1**  Item Parameters of 21 Questions Related to PTSD in NCS-R (calibrated with n = 880)A2B1B2B3B4B5C1C2C3C4C5C6C7D1D2D3D4D5E1F1F2
Genes (11): F2, C7, C3, PLEKHM1, DIO3, MAB21L3, C5, C4A, DIO2, C2, C6
